Paper: PMC10813512
Source: Rummagene, which extracts columns of genes from supplementary tables. Genes are given as human symbols even where the study used another organism, and not in the table's order.

Column: biomedicines-12-00049.nxml-Table_1-Gene
Genes (15): ACR LY6K TEX101 PRM2 DYNLT1 PIP CRISP2 GAPDHS ZPBP CRISP1 AKAP4 ODF1 EQTN HSPA2 ACRV1
